Gene lists read by software from the paper's tables and supplementary files (Rummagene). Names were converted to human gene symbols, whatever the organism studied; row order is not kept.

Genes (10): CHMP2B, GBA1, GRN, OPTN, SQSTM1, TBK1, TMEM106B, TMEM175, TMEM230, VCP
Column: v1.xml-Table_1-Gene

Paper: PMC6931156
